Paper: PMC6153514
Source: Rummagene, which extracts columns of genes from supplementary tables. Genes are given as human symbols even where the study used another organism, and not in the table's order.

Column: 10637_2018_Article_562.nxml--Gene
Caption: data was available from predose FFPE tumor biopsies for 32 out of 35 patients (91.**4**)  Most prevalent gene mutations observed in predose formalin-fixed, paraffin-embedded tumor biopsies using the FoundationOne® genomic profiling assayPIK3CATP53GATA3MLL3ESR1BRCA2LRP1BSPENARID1AJAK1
Genes (10): ESR1, LRP1B, JAK1, SPEN, KMT2C, ARID1A, BRCA2, GATA3, TP53, PIK3CA

Column: 10637_2018_562_MOESM2_ESM.xlsx-FMI_BP28752_All_Patients_SVM-GENE
Caption: genes linked to the ErbB3 pathway are included in the overall analysis (n = **2**)  (XLSX 63 kb)
Genes (235): NTRK3, MSH2, FLT4, CDH5, FANCD2, CDH20, LRP6, PREX2, GATA2, PALB2, EPHA6, RARA, BLM, EPHA3, FAS, PARP3, XRCC3, PTCH1, RANBP2, JAK2, IRF4, ASXL1, CREBBP, FANCA, PBRM1, MYC, TEK, ATM, ARID1B, RPTOR, IRF2, CSF1R, CEBPA, GRIN2A, PIK3C2B, HOXB13, HSD3B1, CHUK, ARFRP1, PRKN, POLD1, ABL1, KRAS, AURKA, CHD2, BRD4, TET2, ADGRA2, LTK, HNF1A, EPHA7, NFE2L2, ESR1, CCND2, GLI1, PLCG2, BCORL1, IL7R, KDR, EMSY, INHBA, CIC, EGFR, NOTCH3, ARID2, FH, STAG2, SF3B1, KAT6A, SPOP, PDCD1LG2, IRS2, CYLD, AXL, NSD1, INPP4B, IGF1, SLIT2, MLH1, TP53, MCL1, CDK12, CUL3, PMS2, EPHB4, NOTCH1, TOP2A, VEGFA, PIK3C2G, ERBB3, ALOX12B, MAP3K1, FAT1, BMPR1A, INSR, TNKS, NUP93, DOT1L, BARD1, CTCF, ATRX, GATA4, PRSS1, PIK3CA, FGF4, RAD50, FGF6, REL, RBM10, PRKDC, CDH2, SMARCA4, FAT3, EP300, MKNK2, FGF10, SETD2, NFKBIA, KDM6A, PDK1, GNAS, ERBB4, FANCG, LRP1B, CDH1, MITF, NCOR1, AXIN1, MUTYH, PDGFRA, ZBTB2, BACH1, FANCM, FUBP1, TNKS2, POLE, PAX5, XPO1, GATA3, SH2B3, FGF3, NF2, PHLPP2, CHEK2, MST1R, PAK3, LZTR1, CBL, BRAF, ARAF, BAP1, BCL6, FOXL2, RUNX1T1, PARP4, QKI, RUNX1, PARP1, NBN, EPHB1, ARID1A, NOTCH4, TYRO3, AMER1, KDM5C, TAF1, NTRK1, IGF2, FLT1, IGF2R, GATA6, CHD4, ATR, TSC2, MYCN, SDHC, MTOR, MSH6, ZNF217, EPHA5, STAT3, MED12, DDR2, DDR1, KMT2C, LMO1, JAK1, MPL, ERBB2, PPP2R1A, CUL4B, PIK3R1, NF1, TSC1, CASP8, FLT3, PTPRD, ZNF703, FANCF, TNFAIP3, JAK3, CDK6, FANCL, RNF43, TRRAP, CRLF2, TP53BP1, BRCA2, TBX3, EPHB6, KMT2A, SPEN, BRCA1, DICER1, KLHL6, SNCAIP, SUFU, STAT4, KEL, TSHR, AKT1, APC, GABRA6, SPTA1, MAGI2, AR, DNMT3A, DIS3, FGFR4, RICTOR, HGF, NOTCH2, PTCH2, PRDM1, PDGFRB
